Paper: PMC11804907
Gene lists read by software from the paper's tables and supplementary files (Rummagene). Names were converted to human gene symbols, whatever the organism studied; row order is not kept.

Column: sciadv.adq9549_sm.pdf-13-Index
Genes (6): EXOSC1, EXOSC10, EXOSC2, EXOSC6, EXOSC8, EXOSC9
